Paper: PMC10590966 (part 2 of 2)
Source: Rummagene, which extracts columns of genes from supplementary tables. Genes are given as human symbols even where the study used another organism, and not in the table's order.

Column: mmc3.xlsx-EDB-2-48h-RefSeq_git
Caption: Table S2: Substitutions observed in the host cellular transcriptome (mock and infected with SARS-CoV-2 variants)
Genes (542): AAK1, ACOT9, ACOX1, ADAP2, ADAT1, ADORA2B, AFG2A, AHR, AJUBA, AKAP1, AKR1B10, AKT3, ANAPC16, ANKRA2, ANKRD10, ANXA1, ANXA2, ANXA7, AP1S3, AP5B1, APAF1, APOBEC3C, APOBEC3D, APOL1, APOL6, ARL6IP5, ARSD, ARSL, ATAD3B, ATG12, ATG14, ATP2B4, AURKA, BCAT1, BECN1, BIVM, BNIP2, BPNT1, BRCA2, BRIP1, C11orf58, C15orf40, C17orf58, C17orf67, C19orf12, C1RL, C21orf58, C3, C6orf141, C9orf85, CADPS2, CALM1, CAMKK1, CAND1, CAPG, CASP10, CASP8, CBX5, CC2D1B, CCDC125, CCDC183, CCDC88A, CCNB1, CCNYL1, CCT6A, CD46, CD70, CD99L2, CDC27, CDK10, CEBPG, CENPK, CENPL, CENPN, CEP57L1, CEP70, CEP89, CEP97, CERT1, CFAP418, CFLAR, CGAS, CHEK1, CLMP, CLN8, CLPX, CMBL, CMC2, COG3, COLEC10, COX18, CPNE1, CPSF2, CPSF3, CRCP, CTSB, CTSS, CWF19L1, CYP4V2, DCAF16, DCLRE1C, DCUN1D4, DDX17, DDX19A, DDX52, DDX6, DDX60L, DESI1, DFFA, DHFR, DHODH, DIS3L, DMTF1, DNAJC22, DNAJC24, DNAL1, DPY19L4, DTWD2, EEF1AKMT2, EEF1D, EEF2K, EFCAB11, EHD1, EIF2AK2, EIF2S3, EMP2, ENOSF1, ERAP1, ERAP2, ERO1A, EXOSC2, EXOSC6, F11R, FAM20B, FBXL18, FBXO17, FBXO42, FCF1, FKBP9, FN1, FNIP1, FOXK1, GAS2L3, GATC, GATD1, GBP3, GBP4, GDF15, GFPT1, GGCX, GGPS1, GIGYF2, GINS1, GJC1, GK5, GLS, GLTP, GM2A, GNB4, GNE, GNL3L, GNPNAT1, GOLGA3, GPALPP1, GPATCH2L, GRWD1, GSR, GSTCD, GSTO1, GTF2H2, GTF2H3, GTPBP10, GXYLT2, H2AZ2, H6PD, HACD1, HAPSTR1, HAUS2, HEATR3, HERC4, HILPDA, HINT1, HINT2, HP1BP3, HSPA4L, HSPD1, HYCC2, ICMT, IFIT1, IFNAR1, IFNAR2, INIP, INPP5B, INTS7, IQCB1, ITPR2, ITPRIPL2, KANSL1L, KAT8, KHDC4, KIAA0930, KIAA1143, KIF2A, KIFC3, KLHL11, KLHL27, KNL1, KNOP1, KNTC1, KRABD4, KRIT1, LAMC1, LAMP2, LONP2, LRRC57, LRRFIP2, LSM11, LYRM2, LYST, LZIC, LZTS2, MAD2L1, MAGT1, MANBA, MAP4K5, MAP7D3, MATR3, MAVS, MBD3, MCM4, MCRIP1, MCRS1, MCUR1, MDM2, MDM4, MED18, MELK, METTL16, METTL2A, METTL2B, METTL6, METTL8, MFSD11, MILR1, MRI1, MRPL30, MRPS17, MRPS23, MRTO4, MTDH, MX1, MXRA7, MYO1E, NAAA, NABP2, NACC2, NAMPT, NBPF8, NDE1, NDUFS1, NEK2, NFATC2IP, NIBAN1, NIF3L1, NIPA2, NISCH, NKIRAS1, NMRAL1, NMT2, NOCT, NOL9, NOM1, NOPCHAP1, NPLOC4, NQO1, NSD1, NSD2, NSRP1, NSUN3, NSUN4, NT5C2, NUP155, NUP205, NUP43, NUP58, NXPE3, OAS3, OPA3, ORAI1, ORAI2, ORC2, OSTM1, OTUD7B, PACS1, PAICS, PAWR, PBLD, PDP2, PEX1, PEX13, PEX26, PFAS, PFDN5, PGAM5, PGK1, PGS1, PHACTR4, PHAX, PHC3, PHF20, PHTF1, PIGBOS1, PIGW, PIGX, PIK3C3, PLEKHA2, PLPP5, PLXDC2, PML, POFUT1, POLH, POLK, POLR1A, POLR1E, POLR3C, PPIA, PPIL3, PRKAR1B, PRKAR2A, PRKCE, PRKCSH, PRPF4, PRR11, PRRG4, PSMB2, PSMD12, PSMD4, PSME3IP1, PSPH, PTER, PTGR1, PTPN14, PUM2, PURB, PUS7L, PVR, QPRT, RAB2B, RABGEF1, RAD1, RAD23B, RAD54L2, RAP1B, RB1, RBBP9, RBM39, RBSN, RBX1, RFWD3, RHBDD3, RHOA, RIF1, RIGI, RMND1, RNASEH1, RNF114, RNF115, RNF14, RNF213, RPL23, RPL23A, RPL32, RPL37A, RPL7L1, RPP38, RPS19, RSBN1L, SAR1B, SCIN, SDE2, SDHAF4, SEMA4B, SERBP1, SERF2, SETX, SF3B3, SFPQ, SFT2D2, SFXN1, SGCB, SGO1, SGTB, SH3BP2, SIRAL2, SKA1, SLC13A4, SLC16A7, SLC17A5, SLC25A16, SLC25A51, SLC26A2, SLC35A3, SLC35D4, SLC35E2B, SLC35E3, SLC35F5, SLC35F6, SLC38A9, SLC39A1, SLC4A2, SLC60A2, SLC66A1, SLC67A2, SLC9A7, SNAP23, SNAPC1, SNIP1, SNRPD3, SNTB2, SNX5, SOAT1, SOD2, SON, SOWAHC, SPAG9, SPC24, SPCS3, SPECC1, SPG7, SPPL2A, SPRING1, SPTLC1, SQSTM1, SRFBP1, SRP14, SRP9, SSR3, ST3GAL2, STAM, STAMBP, STAT1, STAU1, STEEP1, STK4, STRIP2, STX2, SYAP1, TADA2A, TAF8, TANGO2, TARDBP, TCF12, TCF7L1, TEKTIP1, TFDP2, TGIF1, TIMM29, TIMM50, TIPE1, TIPIN, TMEM120B, TMEM127, TMEM14B, TMEM170A, TMEM192, TMEM268, TMEM50B, TMOD3, TMPO, TNFRSF10A, TNFRSF9, TOMM20, TOP3A, TOR1AIP2, TRAP1, TRIM38, TRIM56, TRIM65, TRIM7, TRMT2B, TRNP1, TSLIG1, TSPAN14, TTC39B, TTI1, TXNDC15, TXNRD1, TYW5, UACA, UBTF, UBXN2A, UBXN7, UGCG, UGGT1, UTP25, VEZF1, VHL, VPS29, VPS41, VPS4A, VPS53, WDR12, XIAP, XPNPEP3, XPOT, XRCC2, XTBD1, YIPF4, YWHAB, ZBTB38, ZDHHC17, ZFX, ZMYND11, ZNF101, ZNF107, ZNF121, ZNF124, ZNF264, ZNF276, ZNF277, ZNF28, ZNF320, ZNF329, ZNF346, ZNF426, ZNF432, ZNF440, ZNF468, ZNF525, ZNF544, ZNF557, ZNF562, ZNF587, ZNF587B, ZNF611, ZNF639, ZNF655, ZNF669, ZNF717, ZNF83, ZNHIT6, ZYG11B

Column: mmc3.xlsx-EDB-a-1-48h-RefSeq_git
Caption: Table S2: Substitutions observed in the host cellular transcriptome (mock and infected with SARS-CoV-2 variants)
Genes (666): AAK1, AASS, ABCC3, ACOX1, ADAM19, ADAP2, ADAT1, AHR, AJUBA, AKIP1, AKR1B10, AKT3, AMZ1, ANAPC16, ANAPC7, ANKRD10, ANKRD17, ANKRD18A, ANXA1, AP1S3, AP5B1, APAF1, APBB1IP, APC2, APOBEC3C, APOBEC3D, APOL1, APOL6, ARHGAP1, ARHGAP26, ARL16, ARL6IP5, ARPC2, ARSD, ASAP1, ATAD3B, ATF7IP, ATG12, ATG13, ATG14, ATP2B4, ATP5MC2, ATXN3, AURKA, B4GALT5, BCKDHB, BDP1, BNIP2, BPNT1, BRCA2, BRI3BP, C11orf58, C15orf40, C17orf58, C17orf67, C19orf12, C1RL, C3, C9orf85, CADPS2, CALCOCO2, CALM1, CAPN7, CASP10, CASP8, CBFB, CBX5, CC2D1B, CCAR1, CCDC125, CCDC183, CCDC198, CCNYL1, CCT6A, CD109, CD44, CD46, CD70, CDK10, CDKL1, CEBPG, CELF1, CENPH, CENPN, CEP97, CERT1, CFAP418, CFB, CFLAR, CGAS, CHEK1, CIBAR1, CLIP4, CLMP, CLN8, CLPX, CLSPN, CMC2, COG3, COLEC10, COPE, COPS2, COX15, COX18, COX7B, CPM, CPSF3, CRCP, CTSB, CTSS, CUL1, CWF19L1, CYP20A1, CYP2R1, D2HGDH, DAP3, DBT, DCAF16, DCLK1, DCLRE1C, DCP2, DCUN1D4, DDX19A, DDX52, DDX6, DEAF1, DENND10, DESI1, DFFA, DHDDS, DHFR, DHODH, DHTKD1, DIXDC1, DLG1, DNAAF5, DNAJC21, DNAJC22, DNAJC24, DNM1, DNPEP, DPY19L4, DTWD2, DVL3, DYRK3, ECI1, EEF1D, EEF2K, EHD1, EHD4, EIF1AD, EIF2A, EIF2AK2, EIF2S1, EIF2S3, ELN, ELOVL5, EMC3, EMP2, ENOSF1, ENTPD4, ERAP1, ERAP2, EXOG, EXOSC2, EXOSC6, EXT1, F11R, FAABTP, FAAP24, FADS1, FAHD1, FAM168B, FAM177A1, FAM20B, FBXL18, FBXL20, FBXO17, FBXO42, FBXW8, FCF1, FKBP14, FKBP9, FN1, FNTA, FOXK1, FPGS, FUS, GAS2L3, GATAD2B, GATC, GATD1, GBP4, GCN1, GEMIN6, GEN1, GFPT1, GGA2, GGCX, GINM1, GINS1, GJC1, GK5, GLS, GMPS, GNB4, GNE, GNL3L, GNPNAT1, GOLGA3, GPALPP1, GSR, GSTCD, GTF2H3, GTPBP10, GXYLT2, H2AZ2, H6PD, HACD1, HAPSTR1, HAUS2, HAVCR1, HDLBP, HEATR3, HERC4, HINT1, HINT2, HK2, HMGA2, HMOX2, HNRNPA1L2, HOOK3, HP1BP3, HPSE, HRH1, HSF1, HSPA4L, HSPD1, HYCC2, ICE2, ICMT, IFIT1, IFNAR1, IFNAR2, IL6ST, INIP, INPP5B, INTS11, IQCB1, IRAK4, IRGQ, ITGA3, ITPR2, JRK, KANK2, KANSL2, KAT8, KIAA0930, KIAA1143, KIAA1191, KIF1C, KIF2A, KIF3A, KIFC3, KLHL11, KLHL27, KLHL36, KMT2C, KNL1, KNOP1, KRIT1, LDAH, LDLR, LONP1, LONP2, LRCH3, LRRC42, LRRK1, LRTOMT, LSM12, LYRM2, LYRM7, LYST, LZIC, LZTS2, MAD2L1, MAGT1, MALT1, MAP3K13, MARCHF2, MATR3, MAVS, MCM10, MCM4, MCRIP1, MCRS1, MCUR1, MDM2, MDM4, MEAK7, MED18, MED21, MELK, METTL23, METTL2A, METTL2B, METTL6, METTL8, MFSD11, MICU1, MILR1, MLH3, MMACHC, MORN4, MPHOSPH8, MPRIP, MREG, MRI1, MRNIP, MRPL30, MRPS10, MRTO4, MTAP, MTCL2, MTDH, MTIF2, MX1, MXRA7, MYADM, NAA50, NAAA, NACC2, NAPEPLD, NASP, NBR1, NCBP1, NDE1, NDUFB1, NDUFS1, NDUFV3, NEK2, NHEJ1, NIBAN1, NIF3L1, NIPA2, NISCH, NKIRAS1, NLRC5, NMNAT1, NMRAL1, NMT2, NOCT, NOL9, NOM1, NPLOC4, NT5C2, NT5C3A, NUP155, NUP205, NUP43, NUP98, NXPE3, OAS3, ODR4, OPA3, OPTN, ORAI1, ORC2, OSGEPL1, OSTM1, OTUD7B, P4HB, PACRGL, PACS1, PAICS, PALS1, PAPLN, PARP12, PCBD2, PDK1, PDP2, PDZD8, PEAK1, PECR, PEX1, PEX13, PEX19, PEX2, PEX26, PFDN2, PFDN5, PGAM5, PGK1, PHACTR4, PHAX, PHC3, PIEZO1, PIGBOS1, PIGX, PLEKHA2, PLPP5, PLXDC2, PLXNB1, PML, PMS2, POFUT1, POLA2, POLG2, POLH, POLR1A, POLR1B, POLR1E, POLR2D, POLR3C, POPDC1, PPIA, PPM1K, PPP1R13L, PRKAR1B, PRKAR2A, PRKCA, PRKCE, PRKCSH, PRORP, PROSER3, PRPF4, PRPF40A, PRR11, PRXL2A, PSMA1, PSMA8, PSMB2, PSMD12, PSME3IP1, PSPH, PTER, PTGR1, PTK2, PTPN14, PUM2, PURB, PUS7, PUS7L, PVR, QPRT, QRSL1, RAB2B, RABGEF1, RAD1, RB1, RBBP9, RBM28, RBM39, RBM5, RBM8A, RBSN, REV1, RFWD3, RHOA, RHOBTB3, RIF1, RIGI, RILPL1, RIPOR1, RMDN1, RNASEH1, RNF115, RNF141, RNF213, RNPEP, RPL13A, RPL23, RPL30, RPL37A, RPL7L1, RPP14, RPS19, RPS9, RRAGD, RSBN1L, RSL1D1, RSPH3, SAMD5, SANBR, SCIN, SDCCAG8, SDE2, SDHAF2, SDHAF4, SELENON, SEMA4B, SEPTIN11, SERBP1, SERTAD1, SETD2, SETX, SF3B3, SFPQ, SFT2D2, SFXN1, SGTB, SH3BP2, SHC1, SKA1, SLC16A7, SLC17A5, SLC20A2, SLC25A16, SLC25A43, SLC25A51, SLC26A2, SLC33A1, SLC35A3, SLC35D4, SLC35E1, SLC35E2B, SLC35E3, SLC35F5, SLC35F6, SLC38A10, SLC47A2, SLC4A2, SLC60A2, SLC66A1, SLC9A7, SLU7, SMAD3, SMC5, SNAPC1, SNRPD3, SNX5, SOAT1, SOD2, SPAG9, SPC24, SPCS3, SPECC1, SPPL2A, SPRING1, SPRYD7, SPTLC1, SQSTM1, SRFBP1, SRP14, SRP9, SRR, SSH1, SSR3, ST3GAL2, STAM, STAT1, STEEP1, STK4, STRIP2, STX2, SYAP1, SYNRG, TADA2A, TAF1D, TAF6, TAF8, TANGO2, TASOR, TBC1D9B, TCF12, TEKTIP1, TIPIN, TM2D1, TMED4, TMEM120B, TMEM127, TMEM14B, TMEM170A, TMEM192, TMEM44, TMEM63A, TMF1, TMOD3, TMPO, TMT1A, TNFRSF11B, TNFRSF9, TNS3, TOP3A, TOR1AIP2, TOR1B, TPRA1, TRABD2A, TRAM2, TRIM38, TRIM56, TRIM65, TRMT10B, TRMT2B, TSLIG1, TTI1, TXNDC15, UACA, UBE2D2, UBTF, UBXN7, UGGT1, UPF3A, UPP1, UROS, UTP25, VEZF1, VHL, VMAC, VPS41, VPS4A, VPS53, VSIG10, WASHC2A, WASHC2C, WDR12, WIPF1, WWP1, XIAP, XPNPEP3, XPOT, XRCC2, XRCC3, YWHAB, ZBTB25, ZC3HAV1, ZDHHC17, ZFYVE16, ZMYM1, ZMYND11, ZNF121, ZNF124, ZNF234, ZNF264, ZNF276, ZNF320, ZNF329, ZNF417, ZNF426, ZNF431, ZNF432, ZNF468, ZNF496, ZNF543, ZNF544, ZNF551, ZNF557, ZNF562, ZNF587, ZNF587B, ZNF611, ZNF620, ZNF621, ZNF639, ZNF652, ZNF655, ZNF669, ZNF696, ZNF701, ZNF714, ZNF717, ZNF808, ZNF83, ZNF841, ZSCAN21, ZYG11B
